Paper: PMC3776272
Source: Rummagene, which extracts columns of genes from supplementary tables. Genes are given as human symbols even where the study used another organism, and not in the table's order.

Column: fendo-04-00129.nxml--Protein
Caption: siRNA against HSP70, attenuated phorbol ester-stimulated mucin secretion, and blocked trafficking of fluorescent-tagged MARCKS (4**2**)  Proteins associated with airway epithelial mucin granulesClCa3CFTRCSPHSP70MARCKSMyosin VRab3DSyt2VAMP8VNUT
Genes (6): HSPA1A, SLC17A9, CFTR, VAMP8, DNAJC5, MARCKS
